Paper: PMC12150590
Gene lists read by software from the paper's tables and supplementary files (Rummagene). Names were converted to human gene symbols, whatever the organism studied; row order is not kept.

Column: 12943_2025_Article_2363.nxml-Table_2-Molecule
Genes (17): VASP KDM1A TUBB6 SP4 RUNX1 GPX4 ZKSCAN3 PNPO CDX2 MITF MIF TM4SF1 RNF128 TM7SF2 PDLIM1 TSPAN1 USP6NL

Column: 12943_2025_Article_2363.nxml-Table_3-Type_of_cancer
Genes (13): FAT4 MITF PDPN CDK12 CCL5 CD9 ALKBH5 DDX5 AKT1 FOXM1 WASF3 CDK6 HYCC1
